Paper: PMC8649311
Source: Rummagene, which extracts columns of genes from supplementary tables. Genes are given as human symbols even where the study used another organism, and not in the table's order.

Column: 12967_2021_3168_MOESM1_ESM.docx-14-Glossary
Caption: information from other Coronavirus infections. The results of such analysis are summarized in Table **1**  Additional file 1. Scoping review protocol. Working method and tools used by the domain groups. Table S1. Selected articles catalogued by domain. Table S2. Tables of evidence. A) Virus characterization and viral entry: B) Host signature: C) Pathways: D. Phenotypes. Table S3. B) Conceptual table: SARS-CoV-2 entry. Tabla S4. Immune response to SARS-CoV-2 infection in lung and other tissues (A), peripheral blood (B) and specific cell types in blood immune cells (C). Pathways, host signature (differentially expressed genes and proteins) and body districts, subset per specific omics data: host proteomics, bulk RNAseq and scRNAseq. Table S5. Pathogenic mechanisms in COVID-19 phenotype: SARS-CoV-2—host interactions in the lung. (A), DEG and DEP analysis in other organs and tissues (B) Hub genes and pathway of innate immune response (C), Comorbidities COVID-19 associated not sharing COVID-19 pathogenesis (D), Comorbidities associated and related to COVID-19 pathway (E). Omics and pathway involved were split by different phenotypes: severe, mild/asymptomatic and other Infections. Annexes: Annex 1—Report from Working Group 1: Molecular characterisation of the virus; Annex 2—Report from Working Group 2—Pathways; Annex 3—Report from Working Group 3- Host signatures; Annex 4—Report from Working Group 4—Phenotype. Glossary
Genes (219): SLAMF7, CD2, VTN, PDCD1, HGF, LEF1, MPO, F2, NHERF1, F13B, FCER2, CXCR1, XBP1, CD109, ALB, TLN1, TG, KLRD1, FYN, IRF1, APOM, GNLY, SRGN, TRADD, TIMP1, NLRC3, CASP8, OSM, HTT, PI16, CD38, RSAD2, CFP, A2M, LGALS3BP, IRF4, PLG, IL13, CCR6, CCDC88A, MX1, CARD11, IDO1, CD69, CD19, FCGR3A, PF4, RARA, IFIH1, IL6, PPBP, CTSG, STAT3, C8A, TNFSF14, APOD, HSD11B1, CXCR2, CXCL16, CD4, CFH, SERPINE1, BTN3A1, PRDM1, BATF, SAA2, DEFA4, APOA2, CD14, EP300, ALDOA, A1BG, ORM1, FCN1, PROS1, NCAM1, DOCK2, CD7, DEFA3, VWF, KNG1, IFNA1, RXRA, BPI, TYMS, USP21, FETUB, C1S, F9, HRG, IL17A, OLAH, MKI67, MMP8, IL17F, AZGP1, CFB, CXCL11, APOC1, C4BPB, HLA-DRA, APOH, CCR7, SKAP1, C4B, CXCR5, IFI27, CCL27, ISG15, NCKAP1L, TAGLN2, LAG3, GZMB, SPACA3, CD274, CXCL17, TCF7, TIGIT, APOA1, IL6R, SUMO1, LY6E, LBP, APP, KLKB1, CD24, FGA, CD244, THBS1, FADD, NR3C1, TRIM59, CST3, HP, ELANE, GSN, OASL, CD3E, CLEC3B, CXCL9, SAA1, PLAC8, CD226, RIGI, ORM2, LAMP3, TNFRSF10A, OAS2, CD177, APOL1, TNFSF10, PROC, PRTN3, CXCL2, SOCS3, FN1, LCN2, C9, CD40, RIPK3, C8G, DCX, LRG1, IL1B, CXCL1, SPP2, SAA4, TF, F13A1, LTF, C1R, GZMH, CETP, FGB, CD163, FCGR1A, OLFM4, CD5, ACTG1, F12, CFI, TNF, IFI44L, AZU1, STAT1, SIGLEC5, CCL7, CXCL8, CAMK4, ARG1, CPB2, CRP, APOL6, SPN, IFIT3, FGG, CCL2, ITIH3, CXCL10, PRF1, CD27, IL10, ITIH4, TGFB1, GPLD1, CXCL6, IFIT2, ACTB, LCK, DEFA1, XAF1, IFI6, CX3CR1, CCL8, DOCK10, BCL11B, C7, CPN1, C6
